Paper: PMC2860946
Gene lists read by software from the paper's tables and supplementary files (Rummagene). Names were converted to human gene symbols, whatever the organism studied; row order is not kept.

Column: bap022.nxml--Gene
Caption: 20 of the 42 known ciliopathies with links with a disorder entry in OMIM (**Table 1**)  Human genes associated with known and candidate ciliopathiesENSG00000135541ENSG00000129221ENSG00000116127ENSG00000169379ENSG00000113966ENSG00000170927ENSG00000174483ENSG00000179941ENSG00000119401ENSG00000181004ENSG00000125124ENSG00000140463ENSG00000163093ENSG00000125863ENSG00000138686ENSG00000122507ENSG00000160050ENSG00000048342ENSG00000198707ENSG00000134376ENSG00000105392ENSG00000105877ENSG00000039139ENSG00000122735ENSG00000171595ENSG00000126603ENSG00000132518ENSG00000068885ENSG00000106348ENSG00000119509ENSG00000173226ENSG00000165506ENSG00000135338ENSG00000011143ENSG00000160602ENSG00000144061ENSG00000113971ENSG00000131697ENSG00000046651ENSG00000008710ENSG00000118762ENSG00000139988ENSG00000116745ENSG00000092200ENSG00000103494ENSG00000111834ENSG00000172426ENSG00000164953ENSG00000165533ENSG00000086288ENSG00000149925ENSG00000150753ENSG00000096093ENSG00000011052ENSG00000132915ENSG00000133256ENSG00000167085ENSG00000157087ENSG00000070729ENSG00000112041ENSG00000130985
Genes (60): AHI1, AIPL1, ALDOA, ALMS1, ARL13B, ARL6, ATP2B2, BBS1, BBS10, BBS12, BBS2, BBS4, BBS5, BBS7, BBS9, CC2D2A, CCDC28B, CCT5, CEP290, CNGB1, CRB1, CRX, DNAAF2, DNAH11, DNAH5, DNAI1, DNAI2, EFHC1, GLIS2, GUCY2D, IFT80, IMPDH1, INVS, IQCB1, LCA5, MKKS, MKS1, NEK8, NME1, NME8, NPHP1, NPHP3, NPHP4, OFD1, PDE6A, PDE6B, PHB1, PKD1, PKD2, PKHD1, RDH12, RPE65, RPGRIP1, RPGRIP1L, RSPH9, TMEM67, TRIM32, TTC8, TULP1, UBA1

Column: bap022.nxml--ID
Genes (61): AHI1, AIPL1, ALDOA, ALMS1, ARL13B, ARL6, ATP2B2, BBS1, BBS10, BBS12, BBS2, BBS4, BBS5, BBS7, BBS9, CC2D2A, CCDC28B, CCT5, CEP290, CNGB1, CRB1, CRX, DNAAF2, DNAH11, DNAH5, DNAI1, DNAI2, EFHC1, GLIS2, GUCY2D, IFT80, IMPDH1, INVS, IQCB1, LCA5, MKKS, MKS1, NEK8, NME1-NME2, NME8, NPHP1, NPHP3, NPHP4, OFD1, PDE6A, PDE6B, PHB1, PKD1, PKD2, PKHD1, RDH12, RPE65, RPGRIP1, RPGRIP1L, RSPH4A, RSPH9, TMEM67, TRIM32, TTC8, TULP1, UBA1
